Paper: PMC8897147
Source: Rummagene, which extracts columns of genes from supplementary tables. Genes are given as human symbols even where the study used another organism, and not in the table's order.

Column: main.nxml--Receptor
Caption: each of the RAMP subtypes to COS-7 cells. As shown in Fig. 3 and **Table 2**  Modulation of signaling profiles of the glucagon receptor family of GPCRscAMP accumulationpEC50CLRRAMP1AdrenomedullinRAMP2RAMP3β2-ARGCGROxyntomodulinGHRHRSV1GIPRGLP-1RGLP-2RSCTR
Genes (9): RAMP1 GHRHR RAMP3 SCTR GIPR DCLK3 GCGR GLP1R RAMP2
